Gene lists read by software from the paper's tables and supplementary files (Rummagene). Names were converted to human gene symbols, whatever the organism studied; row order is not kept.

Genes (732): A1BG AAMP AARD AASDHPPT ACTB ACTL6A ACVR1B ADAMTSL2 ADAP1 ADD2 ADPRS ADRM1 AFDN AKAP8L ALG8 ALKBH1 ALYREF AMOTL2 ANAPC2 ANKRD11 AP1M1 AP2S1 APEX2 ARF4 ARID3C ARID4A ARID4B ARL10 ARL5A ARMC6 ASL ATAD1 ATAD5 ATF4 ATP1A1 ATP2B4 ATP5F1B ATP6V1E1 ATR ATXN7L2 AUNIP AUP1 AVL9 B3GALT5 B3GALT6 B3GAT3 B3GNT8 B4GALT5 B4GALT7 BAG6 BANF1 BARX2 BAX BCAR1 BCL2L1 BCL9L BCR BDP1 BIRC2 BLK BMP2K BPTF BRD4 BRD9 BROX BRPF1 C19orf12 C19orf53 CABIN1 CAPN2 CASP3 CASP7 CASP9 CBLL1 CCDC102A CCDC142 CCDC6 CCDC9 CCDC93 CCNI2 CCNP CCR10 CCT5 CD48 CDC40 CDCA7 CDCA7L CDT1 CEMIP2 CENPI CENPO CETN1 CFAP276 CHCHD5 CHD7 CHEK2 CHMP5 CHMP7 CHRND CHTF18 CIB2 CIMIP7 CITED2 CLDN15 CLIC3 CLIC5 CLNS1A CMTM3 CNDP2 CNPY2 CNTN2 COL5A3 COLGALT1 COMMD3-BMI1 COP1 COPB1 COPS2 COQ4 CORO7 CPA4 CPOX CPS1 CRHR2 CRK CRKL CROCC CSE1L CSK CSNK2A2 CTDSPL CTNNA1 CUL3 CXCL16 CXXC1 CYB5B CYFIP1 DAB2IP DARS2 DAZAP1 DCP2 DCPS DCTN5 DDB1 DDHD2 DDI2 DDX18 DEAF1 DENND1A DEPDC4 DEPP1 DET1 DHX30 DHX35 DIABLO DIPK1B DLAT DMTF1 DNAAF4 DNAJA2 DNAJB4 DNAJB5 DNAJC24 DPAGT1 DPH1 DPH2 DPH3 DROSHA DTYMK DUSP23 DYNC1LI1 DYNLRB1 E2F7 EBNA1BP2 EED EEF1A1 EFNA3 EIF1 EIF2S3 EIF3B EIF3C EIF3G EIF3I EIF3K EIF6 ELL2 ELOVL5 ELOVL6 EMC2 EMX2 EPB41L3 ERCC1 ERCC2 ETAA1 EXOC2 EXOSC10 EXT2 F8A2 F8A3 FADS2 FAM135B FAM193A FANCD2 FANCG FASN FASTK FBL FBXO42 FBXO46 FBXW2 FGFR1 FHL3 FIBCD1 FIS1 FLCN FLII FLOT2 FMN2 FOSL1 FOXA3 FSHR GABPB1 GATAD1 GATM GCGR GDF6 GEMIN5 GEN1 GFER GFI1 GLCE GLUD1 GMIP GNA11 GNG5 GNPNAT1 GOLM2 GPATCH1 GPATCH8 GPC4 GPN2 GPR137C GPS2 GRB10 GSC2 GSR GTF2I GTF3A GUK1 H2AC6 H2AC8 H2AX H2AZ1 H4C12 HACD2 HACL2 HAPSTR1 HAUS1 HBA1 HBA2 HCAR3 HDGFL2 HEATR1 HELLS HELZ HES1 HES5 HHEX HMGCS1 HOXC5 HPN HROB HSD17B12 HSF1 HSPA13 HSPA1B HSPA4 HTR1D IARS2 IFNA14 IKZF3 IKZF4 ILDR2 INPP5K INSR INTS11 INTS15 INTS3 INTS6 IPO5 IPO9 IRF3 IRS4 ISY1 ITGAD ITGB1 ITPR1 JAG1 KBTBD4 KCNC1 KCNH7 KCNJ15 KCNMB1 KDM5D KDM8 KIF18A KIF26B KLC3 KLHL11 KLHL3 KLHL34 KLHL42 KNSTRN KPNA2 KPNB1 KRI1 KRT5 KRTAP10-1 KRTAP10-10 L3MBTL3 LARP7 LARS1 LATS2 LDHD LHFPL2 LMAN1 LRR1 LRRC59 LZTR1 MAFK MAP1B MAP2 MAP4K3 MAP4K4 MARS2 MASTL MBTD1 MCMBP MED17 MED23 METAP2 METTL23 METTL3 MFAP1 MGAT2 MIDN MNT MORC2 MPRIP MRGBP MRPL15 MRPL34 MRPL4 MRPS14 MSMO1 MTA3 MTCL1 MTIF2 MTURN MTX2 MUS81 MVD MYADM MYBBP1A MYCL MYDGF MYH9 MYLK2 MYO18A MYO5B MYSM1 NAA30 NACAD NAGK NAGS NANOS1 NAPG NAV1 NCAPD3 NCSTN NECAB2 NEDD4L NEIL2 NEK9 NELFB NF2 NFRKB NGLY1 NISCH NLE1 NME6 NMT1 NOL6 NOL9 NOTO NOXO1 NPAS1 NRBF2 NRCAM NSL1 NSMCE3 NT5DC3 NUCLEOLIN NUP37 NUP93 NUS1 NVL NXT1 OBSL1 OPALIN ORM1 OXSM PAFAH1B1 PARP1 PAWR PCGF6 PCNA PDCD10 PDSS2 PFAS PGAP3 PGRMC2 PHF21A PHYHIP PIAS4 PIH1D1 PJA2 PKN2 PLCE1 PLEC PLEKHA1 PLEKHG7 PLK1 PMAIP1 POLD1 POLD2 POLR2A POLR3B POLR3D POLRMT PPAN PPAN-P2RY11 PPIE PPIH PPP1CA PPP2R5C PPP4C PPP4R1 PPP4R2 PRAMEF11 PRDM4 PRR12 PRR35 PSENEN PSMC6 PSMD14 PSMF1 PTCD3 PTEN PTGES3 PTPA PTPMT1 PTPRG PXYLP1 PYCR1 RAB5IF RABGGTB RAD51 RAD54L RADX RALBP1 RALGAPB RAPSN RASA2 RASGRP2 RASL10B RASSF9 RB1 RBBP7 RBM27 RBM34 RBM47 RBM7 RECQL5 REM2 REV1 RFC2 RFPL1 RFX6 RGS22 RHOA RHOC RHOG RLF RLIM RNF111 RNF126 RNF145 RNF166 RNF19B RNF4 ROCK1 ROCK2 RPL18A RPL19 RPL22 RPL24 RPL32 RPL8 RPN2 RPP21 RPS17 RPS6 RPSA RPTN RPTOR RREB1 RRP8 RSPH3 RTF1 RUVBL2 RXFP4 SAFB SAMD10 SAMD4B SAV1 SBDS SCAF11 SCAF8 SCG2 SCN4B SEC61A1 SEC61G SEC63 SELENOW SENP1 SERF1A SERF1B SERF2 SETD1A SF3B5 SH2B1 SHANK1 SHROOM2 SHROOM3 SIAH1 SIRT7 SIVA1 SKA1 SKA2 SKIC8 SLC14A2 SLC16A4 SLC1A2 SLC2A3 SLC30A9 SLC35B1 SLC35G5 SLC38A8 SLC52A2 SLC6A17 SLC6A9 SLCO6A1 SLMAP SLU7 SLURP1 SMAD2 SMC3 SMG6 SMG9 SMTN SMYD3 SNAPC4 SNAPC5 SND1 SNRPB SNTB1 SNU13 SNX17 SOCS5 SOX4 SP4 SPATA21 SPEN SPINDOC SPIRE2 SPMAP2 SPN SPOCK1 SPRED1 SPRING1 SPTBN4 SRC SRPK1 SRRM1 SRRM4 SS18L2 SSR2 SSR3 SSR4 SSUH2 SSX4B ST6GALNAC3 STIP1 SUFU SULF2 SULT1A4 SYVN1 TACR3 TAF1D TAF3 TAMM41 TAOK1 TARS1 TASOR TBCB TCEAL4 TCF7 TEDC1 TESMIN TFAM TFAP2C TFAP4 TGIF1 THAP11 THAP4 THNSL2 THOC3 THPO TIA1 TIAL1 TIAM1 TIMELESS TMCO4 TMCO6 TMED10 TMEM165 TMEM38A TMTC4 TNFRSF21 TNIP1 TNKS TOMM40 TONSL TP53 TP53BP1 TP53BP2 TRAPPC4 TRIM14 TRIP12 TRMT2A TRMT61A TRMU TRNP1 TRPM1 TSC1 TSC2 TSEN2 TTF2 TTI1 TTK TTLL10 TTLL9 TUBA1A TUT1 TXNDC11 TYROBP U2SURP UBA6 UBALD1 UBE2A UBE2G2 UBE2I UBE2J2 UEVLD UNC5D UPF2 UPF3A UQCRFS1 URM1 UROD USH2A USP28 USP37 USP48 USP51 USP7 USP9X UTP23 VAC14 VCP VGF VHL VIPAS39 VMA12 VPS51 VRK1 VSX2 WDR24 WDR33 WDR6 WDR77 WDR83 WNT10A XIRP1 XPO1 YARS2 YEATS2 YOD1 YTHDC1 ZBTB10 ZC3HC1 ZCCHC9 ZCRB1 ZDHHC5 ZFAND5 ZFP36L1 ZFP36L2 ZMIZ1 ZMYM2 ZNF143 ZNF286A ZNF311 ZNF366 ZNF394 ZNF460 ZNF490 ZNF512B ZNF530 ZNF675 ZNF77 ZNF784 ZWILCH
Column: 10020_2025_1141_MOESM1_ESM.csv--CS_of_significant_genes_in_Nutlin_Screen

Paper: PMC11907909
